Paper: PMC5355357
Source: Rummagene, which extracts columns of genes from supplementary tables. Genes are given as human symbols even where the study used another organism, and not in the table's order.

Column: oncotarget-08-12451.nxml--Interactor
Caption: of the complex MED25-RAR and RA, induced the stimulation of RAR promoter activity [47]. PTOV**1**  PTOV1 interaction partnersBECN1CBP/CREBBPCUL2DMTN/EBP49FLOT1HDAC1HDAC4HDAC6KLHDC2NCoRPEX19PIN1GNB2L1/RACK1RASSF6RBP-Jκ/CBF-1RPS6SFN/14-3-3 sigmaSPTAN1UBCUSP16YWHAH/14-3-3 eta
Genes (14): BECN1 CUL2 FLOT1 HDAC1 HDAC4 HDAC6 KLHDC2 PEX19 PIN1 RASSF6 RPS6 SPTAN1 UBC USP16
